Gene lists read by software from the paper's tables and supplementary files (Rummagene). Names were converted to human gene symbols, whatever the organism studied; row order is not kept.

Genes (52): SATB2 CLVS2 ELK3 ZIC3 MAF EGR1 NR2F2 NFIA CELF2 FOXC1 TET1 PIP4K2A ELK1 TCF7L2 KDM6B RUNX2 OTUD4 GADD45B NCOR1 ZIC2 THAP2 TRPS1 RUNX1T1 SOX2 NME7 HLF AUTS2 DTX4 ZNF423 NUDT10 RNF146 RASL12 SATB1 DCLRE1C TSHZ3 BCL9 NOVA2 MDGA2 PPP1R18 LMO4 HPGD MGAT4C MBNL2 ZIC1 R3HDM4 NUDT11 WDR47 SOX9 IKZF2 MRFAP1 ATOSA SAXO6
Column: mmc2.xlsx-Table_S33-Unnamed_1
Caption: Multimedia component 2

Genes (20): MDGA2 BCL9 AUTS2 EGR1 MBNL2 ZIC1 WDR47 ELK3 TET1 PIP4K2A LMO4 IKZF2 SATB1 RUNX2 RUNX1T1 RNF146 NR2F2 SATB2 CELF2 TCF7L2
Column: mmc2.xlsx-Table_S33-Unnamed_3
Caption: Multimedia component 2

Genes (16): RUNX1T1 NR2F2 NFIA MBNL2 NUDT10 DCLRE1C ELK1 DTX4 SOX2 MRFAP1 RUNX2 SAXO6 NME7 MAF MGAT4C ZIC1
Column: mmc2.xlsx-Table_S33-Unnamed_5
Caption: Multimedia component 2

Paper: PMC9755029
